Paper: PMC5347122
Gene lists read by software from the paper's tables and supplementary files (Rummagene). Names were converted to human gene symbols, whatever the organism studied; row order is not kept.

Column: srep44296-s6.xls-Sheet1-Human_homolog_NCBI_BLASTp_vs_Homo_sapiens
Caption: Supplementary Dataset S2
Genes (16): CANX AGMAT HMGCR YWHAE GANAB PPIB EEF1A1 ATP2C1 ABCC9 ATP5F1A ATP5F1B UBA52 PDIA3 HSPA5 CS ACLY
